Paper: PMC12649446
Source: Rummagene, which extracts columns of genes from supplementary tables. Genes are given as human symbols even where the study used another organism, and not in the table's order.

Column: animals-15-03325.nxml-Table_1-Gene
Genes (26): AHNAK2, ATOX1, CLIC4, COL12A1, DCLK1, FASN, FETUB, FMOD, HMGN2, HP, HP1BP3, ISOC2, LRRFIP2, MAPK12, MFAP5, NES, OGN, PI16, POLR2H, PRELP, RHOG, SNRPA, TCAP, TMED9, TMEM43, TPM3

Column: animals-15-03325.nxml-Table_2-Gene
Genes (18): ANKRD2, CA1, DBN1, DYNC1LI1, FBN1, GPX1, MFAP5, NDUFA1, NDUFA5, NIPSNAP3B, PI16, PLIN1, PLN, PRELP, PRKAR2A, SUMO1, TMED9, TPPP3

Column: animals-15-03325.nxml-Table_3-Gene
Genes (11): ALB, CNPY2, FAH, GLRX5, ITIH2, KLC1, MPZ, PMPCB, PTP4A2, SPAG8, TPM3

Column: animals-15-03325.nxml-Table_4-Gene
Genes (10): ACSS3, GLIPR2, MAPK12, MPZ, MYL6B, POSTN, RPL37A, SEPTIN7, SNU13, TDRD3
